Paper: PMC4513754
Gene lists read by software from the paper's tables and supplementary files (Rummagene). Names were converted to human gene symbols, whatever the organism studied; row order is not kept.

Column: 12920_2015_119_MOESM3_ESM.xlsx-21_Day_vs_7_Day_Downregulated-Unnamed_1
Genes (329): AADAC, ABCD2, ABCD3, ABHD5, ACACB, ACAT2, ACER3, ACHE, ACLY, ACSF2, ACSL4, ACSL5, ACSS2, ACVR1C, ADAM12, ADAMTS15, ADAMTS18, ADCY1, ADIPOQ, ADIRF, ADRA2A, ADRB1, AGBL5, AGPAT2, AGT, AIFM2, AKAP19, AKR1C1, ALAS1, ALDH1L1, ANAPC7, AQP3, AQP7, ARHGAP39, ATP5F1E, BBOX1, BCKDHB, BCLAF1, BMPER, C10orf90, C14orf180, C19orf12, C1GALT1C1, C1orf53, C3orf70, CA2, CA3, CAMK1, CAT, CD36, CDH12, CDK15, CDKN2C, CEBPA, CENPN, CHAC2, CHKA, CHM, CITED1, CLMN, COL4A6, COMP, COX5A, CPA2, CPA4, CPXM1, CRTAP, CSAD, CXCL14, CXCR4, CYCS, DCAF8, DELE1, DGAT1, DGAT2, DHCR7, DHFR, DLAT, DMAC1, DNAH9, DOCK11, DPH5, DTX1, DUSP6, EBP, ECE2, EEF1A1, EGFLAM, ELAC1, ELN, ELP6, EMC1, ENY2, EPM2AIP1, EWSR1, FABP3, FABP4, FABP5, FADS1, FAM13B, FASN, FBXO9, FGFR2, FHL1, FITM2, FNDC5, GABRE, GAS2L3, GCOM1, GDAP1, GLS, GLUD2, GPATCH2, GPBAR1, GPD1, GPD1L, GPT2, GRIA3, GYG2, H3C3, HADH, HADHA, HAS2, HAVCR2, HDDC2, HES1, HMGCS1, HMOX1, HSD17B10, HSPB6, ICA1, IDH1, IDH3A, IDI1, IFT27, INO80C, INSIG1, ITGA6, ITGA7, ITGAX, ITIH1, ITIH5, KBTBD8, KCNAB1, KCNB1, KCNIP2, KCNK3, KLB, KLHL10, LAIR1, LAMA4, LGALS12, LIPE, LIPG, LNPEP, LPCAT3, LPIN1, LPL, LRTOMT, LYZ, MAPK10, MARS2, MATR3, MCF2L, MDFIC, MEST, MIB2, MLXIPL, MMAB, MPEG1, MPI, MRAP, MRPS14, MS4A7, MTARC1, MTHFD2L, MTURN, MVD, MVK, MYLIP, MYLK4, NACA, NFYA, NNAT, NNT, NOVA1, NR1H3, NSDHL, NT5DC2, NUP160, PABPN1, PALMD, PANK1, PC, PCBD2, PCK1, PCYT2, PDE3B, PDK4, PDSS1, PEG10, PEG3, PEMT, PFAS, PIGM, PIGW, PIK3C2B, PKDCC, PKIA, PLAAT3, PLAAT5, PLEKHG6, PLIN1, PLIN4, PLIN5, PLPPR4, PLXNA4, PM20D1, PNPLA2, PNPLA3, POLR1E, PPARGC1B, PPID, PPP1R14B, PPP1R1A, PPP1R3E, PPP2R1B, PRADC1, PRG4, PRKAR2B, PRXL2A, PSPH, PTGER3, RASD1, RDH5, RIMS2, RNFT1, RPL13, RPL23, RPL27A, RPL31, RPL35A, RPLP2, RPS15A, RPS21, RPS23, RPS24, RPS28, RPUSD3, SCARA5, SCD, SCUBE3, SELENOI, SEMA3G, SFRP2, SFRP4, SFSWAP, SH3PXD2A, SHMT1, SIAH1, SLC16A10, SLC22A3, SLC25A1, SLC25A10, SLC25A18, SLC25A20, SLC25A45, SLC27A3, SLC46A1, SLC7A6, SLC7A8, SLCO4C1, SMARCE1, SNRNP25, SOS1, SOX9, SPATA9, SRCIN1, SREBF1, SSU72, ST6GALNAC5, STAR, STRBP, SUOX, TAF9B, TBC1D16, TCEA1, TCF7L2, TCP1, TF, TFDP1, TGFB2, TGM2, THRSP, TKTL1, TM7SF2, TMCC1, TMED5, TMEM135, TMEM170B, TMEM53, TMEM97, TMSB15A, TNS1, TP53I3, TRAPPC10, TRD, TRHDE, TRNAU1AP, TSHR, TSPAN14, TSPAN15, TUBB2A, UBXN1, UCP2, UQCRC2, USP34, VANGL1, VEGFD, VKORC1L1, VPS53, WDR77, ZBED3, ZMIZ1, ZNF117, ZNF436, ZNF589, ZNF789, ZWINT

Column: 12920_2015_Article_119.nxml--Unnamed_4
Caption: networks, top molecules, and top transcription factors identified are listed in Tables 3a–d and **4a–d**  Top Canonical Pathways (a) and Top Networks (b) Identified Using Ingenuity Pathway Analysis in Comparing 21 day vs 7 dayTranscription RegulatorIRF7STAT3NFkB (complex)IRF1IRF3
Genes (10): BBOX1, CA3, CXCL6, FABP4, GPD1, LGALS12, PCK1, PDE3B, SCD, THRSP

Column: 12920_2015_Article_119.nxml--Unnamed_6
Genes (5): PPARA, PPARG, PPARGC1A, SREBF1, SREBF2

Column: 12920_2015_Article_119.nxml--c
Genes (8): CCL5, CMPK2, HERC6, IFI27, MX1, OAS3, RSAD2, TNFSF15
